Paper: PMC8968761
Gene lists read by software from the paper's tables and supplementary files (Rummagene). Names were converted to human gene symbols, whatever the organism studied; row order is not kept.

Column: or-47-05-08307.nxml--Target_gene
Caption: cancer (41), colorectal cancer (42,43), neck cancer (44), cholangiocarcinoma (45), and hepatocellular carcinoma (46). **Table I**  Functions and mechanism of miR-200b-3p in various types of cancerASH1LZEB1TGF-β2 and ZEB1LIMK1RHOA and PRKCATUBB3Wnt1MAGP2PRDX2SLC2A3Fibronectin-1ETV1 and EGFRHMGB3/ERK5ERGNotch1ZEB1/2ABCA1LATS2 and SOCS6TIF1γSMAD2AKT2NotchPRKAR2BDNMT3A/3BTIMP4
Genes (15): MFAP5, TUBB3, PRKAR2B, AKT2, MAPK7, SLC2A3, ASH1L, PRDX2, ERG, SMAD2, ABCA1, HMGB3, LIMK1, TIMP4, ZEB1
